Paper: PMC9553210 (part 3 of 6)
Source: Rummagene, which extracts columns of genes from supplementary tables. Genes are given as human symbols even where the study used another organism, and not in the table's order.

Column: elife-76781-supp5.xlsx-cluster4-Unnamed_0
Genes (311): EPHB3, ZMIZ1, CRYL1, KCNG1, DLK1, WNT2, SNU13, NFATC2, TET1, SERPINI1, TXNIP, ZMYM2, PCM1, KMT2A, TBC1D1, C14orf132, ATP1B1, FAM162A, SEMA3A, CDC14B, DMAC1, RBM38, SLC25A36, BDH2, IRX5, PTPRD, FRZB, WNK1, DCP1A, CDKN1C, ODAM, HIPK3, TSPAN18, BEX3, EIF3E, RADIL, ANGPT1, RALGAPA1, NDRG2, AHNAK2, TESC, CLCN3, COL18A1, H1-0, MSX2, CBFA2T2, COL6A1, ENO2, SLC1A4, ASNS, TNFRSF19, TMOD1, CPNE5, SPHKAP, ELL2, FILIP1, SEMA3D, TMEM41A, KCNIP4, ABLIM1, SNCA, UBR4, FOXP1, PURB, BMP2, GATA5, NFATC4, MAGEF1, HRC, CREM, XPO4, RACK1, FGF18, NRXN1, NAV1, UBE2L6, SCRG1, SOX11, TBX2, BAMBI, FRMD3, SEMA6A, TLCD4, CYP27A1, MMP15, RASSF4, BCO2, MB, HMBOX1, P3H4, UNC5B, PSD3, POSTN, C11orf96, MDH2, FBH1, LMO2, TGFB2, ID4, PRUNE2, LGMN, ZFHX4, CELF1, RPS18, PDXP, CACNB2, MYOM1, MEIS2, FOXP4, SRSF11, CREG1, UACA, RBBP4, LIX1, YARS1, BST2, CYFIP2, SMAD9, TSC22D3, ABAT, CXXC4, MT-ND2, PRDM16, ROBO2, AHCYL1, SMTNL2, CACNA1G, PLEKHA5, ZFHX3, MICAL2, DACH1, SLC11A2, CCDC85A, ENTREP1, ADCY5, ID2, DYNC1I1, BTG2, STC2, CCDC141, TSPAN9, CORIN, HIGD1A, NAP1L1, EFNB3, MT-ND4, LBH, PYGM, EIF4A2, SEMA6D, PLD3, AK1, RGS4, PLAT, SC5D, IRX2, TNNI1, CRABP2, CADM2, NGFR, SLC6A8, ESRRG, FTL, NGLY1, NEBL, GRAMD1B, ADGRL1, NKX2-5, ID3, STK17A, RNF208, ABCA1, ARLN, ATP5IF1, MECOM, NREP, KLHDC8B, TMEM263, MLF1, FREM2, MT-CO3, CADPS2, HIF3A, TCEA3, HOXB4, HERPUD1, RDX, HNRNPDL, LHFPL2, MASP1, NRDC, UNC5C, GSE1, USP33, WSB1, CARMIL1, ENAH, MAB21L3, MTR, ST3GAL6, CCNB1IP1, PBX1, APCDD1, IRX3, AMD1, GLI3, IRX1, PEG10, UBE2E1, CD24, FHOD3, TCAF1, RND2, EXTL3, DOK4, ZNF503, CHN1, ATP2B4, NAV2, SSR3, TMEM245, DDX24, MT-ND3, IFITM1, PDLIM5, FBN2, JCAD, GJA3, CNTN5, NUDT4, MPPED2, KIF1A, DACT1, PRDX2, SH3PXD2A, KCNH2, TLE2, GRIA4, HAND2, DUSP26, DARS1, PPP1R3B, ZNF704, RHOBTB3, SHISA2, ABCC5, TSPYL2, SYNPO2, WNT5B, AXIN2, MT-ND1, SORBS2, MTSS1, VCAM1, FZD3, TSC22D1, PYGB, ATP13A3, CRIP2, LTBP1, MSX1, HSPA5, MIEF1, VAMP2, ZSCAN18, TTN, HNRNPU, SST, TRH, MACROH2A1, ECI1, HAMP, GOLIM4, SLC22A23, ALPK2, MYLIP, AMHR2, LUC7L3, WNK2, LRRC10, HOXB2, EEF1A2, ID1, FXYD6, CADPS, EMILIN1, FHL2, PPP1R13B, RGS5, FGFR1, ADA2, PPM1K, VCAN, FXYD1, PNISR, ATP1A1, SEC62, MEIS1, MTFR1L, HSPB7, SEMA6B, FOXP2, CHSY1, EMILIN2, ISOC1, ADAMTS19, DAB2IP, EIF2S2, ARHGAP31, KDR, DGKI

Column: elife-76781-supp5.xlsx-cluster5-Unnamed_0
Genes (1149): HNRNPA1, BACH2, PHGDH, RPS17, KRT19, PBX3, RPS7, AASDHPPT, EIF5A, TUBA1A, RPS2, TUSC1, CCND1, ATP10D, WLS, BICDL1, ATIC, KDM1A, FKBP7, LRATD2, FHL1, FLNA, CTSH, MCM7, ASH2L, DTD1, CTSC, POLE4, SURF6, LITAF, SEC63, ALDH1A2, MED28, TLL1, RPL4, GDI2, LGR4, MAF, WASF1, HINT1, SLC7A5, SH2D3C, ARPC3, GOLM1, MGST1, KPNA2, CSDC2, SEMA5B, GXYLT1, ACTG1, NXPH2, ZNF641, HEY2, OLFML1, TRMT112, SEC11A, ST6GALNAC5, FYB2, SELENBP1, RARA, SEMA3C, COLEC12, FAM177A1, PARG, RPL14, SEMA6A, AAMDC, EZR, KDELR1, MYH10, TP53, COPB1, TPM3, ITGA2, SLC1A3, SLC7A7, SPTAN1, NPC2, EFNA5, CDKN1C, RPL39, CCN4, SEC61B, B3GNT5, BIN1, CSRP1, NOP53, GCNT2, LASP1, CHURC1, CXADR, PSMG1, RPL37, DDR1, TBL1XR1, GALNT9, RCN2, DCTD, PODXL, RPS14, SKP2, TCF7L2, CD200, PLCE1, P4HB, KRT18, GLI3, RPL23A, TCF4, TRA2A, ITGA3, IPO5, RPS6, NOTCH3, SULF1, FZD1, GNAI1, EBNA1BP2, RPS5, LRRN2, LMO4, GADD45B, THY1, RPL6, PRKCSH, SACS, TPD52L1, NHP2, NPDC1, RAPGEFL1, CD74, LIX1L, BAZ1A, FSCN1, APBB2, MAT2B, YKT6, BZW1, GABRA1, EIF4G1, HACD3, GPNMB, RPS16, TMEM151A, ZNF581, CASP6, ANTXR1, TWSG1, PTMA, GLIPR2, HYOU1, PXK, CARNS1, EEF1A1, CAMLG, HEG1, OR51E2, TAF10, PTTG1, SERPINB9, SLC2A1, MEGF6, MAP3K1, ANOS1, ZNF850, FMR1, RFTN1, CTSD, TRAPPC2L, SERPINH1, HOPX, RAB15, CREB5, PALS1, RSPRY1, RPL10A, UBA52, HES4, CA11, SLC44A1, DNAJC15, H3-3B, SEZ6L2, TRIL, TMEM235, HNRNPC, ERBIN, RPN1, SCARF2, CCT5, COL2A1, CFDP1, ITGB1, PABPC4L, RPL7A, RBP7, CNN3, FGFR2, TPT1, NIFK, TCF7L1, TRA2B, CLDND1, TMEM108, ZNF207, DPP7, RPS21, LTBP4, NTN1, FAM131B, CCDC85C, SFRP5, ZNF106, RPL31, ANXA2, APEX1, MYL12A, EEF1G, MYO1D, TAX1BP1, FYTTD1, IGF1R, NCK2, COBLL1, ALKAL2, RPL18A, HSP90AB1, HMGN2, GANAB, TMEM43, KRT8, NSMF, JPH4, CDK1, EHMT2, RESF1, CLDN15, RAB34, MN1, RAB11FIP1, KLF5, ADGRL1, APP, SQLE, TIMM23, PRPF40A, USP13, GNB4, SEPTIN10, RALGDS, PLLP, BASP1, CCDC50, ADGRL2, FSTL3, COL26A1, CDON, TKT, TUBA1B, MICAL2, PALM, RPS8, SOWAHC, LIMA1, SPATA13, FLRT2, AHNAK, DICER1, ACTB, EIF3H, SNRPD3, TP53RK, ACTL6A, GSDME, ALDH18A1, PACS1, GRB10, UBE2I, RPL30, SEC31A, GPR161, TTC17, TMSB4X, NME4, C1orf122, RAI14, CAB39L, SUMO1, PCDH17, SESN3, RPL24, CBLN2, SEC13, OSBPL10, SNU13, AHCY, TLE3, ITLN1, ASS1, STX11, TMEM88, PTPN13, PTPN14, TCF3, TMEM50A, TIMP1, NRAS, RAMP2, LAMC2, NYNRIN, TIMM8B, EIF2AK4, SLITRK4, CDK5RAP3, RPL3, SERPING1, CNPY2, CALR, ELOVL5, ZMYND8, HYCC1, RPL17, PTPRU, RHOBTB1, CBX1, SEPTIN11, SND1, H4C3, ADAM33, PATJ, ZRANB2, RPL23, FOXC1, RABAC1, TMEM258, FAM110C, ATRNL1, TCAF1, CENPF, SPTLC2, TXNDC17, ARHGAP32, ERGIC3, CTIF, LIMS2, SPOPL, TRIP6, SARAF, SDC2, HNRNPDL, PCOLCE, PLEKHG3, ARRDC3, COL9A3, IP6K2, ZNF618, CRMP1, SNRPB, OLFML2A, APOE, PXDC1, MEIS3, CCNL2, EXT1, ZNHIT1, DAAM1, IFT22, ARID4B, CUL1, RARRES2, CYB5R2, NOLC1, SNX5, SIM1, NCCRP1, RPS24, APLP1, PIEZO2, COL4A1, DLG2, BEX2, GAL3ST3, THSD4, BCLAF1, TIA1, PRRC2B, TINAGL1, POLR1D, EPHB4, NHSL3, RHOU, SSR4, MYL12B, NEO1, FKBP10, SNAP23, S100A10, IQGAP1, RPL36A, KCNMA1, PAK4, JADE1, PTMS, PRDM6, RAC1, TBC1D9, PNRC2, SNRPF, FBXL5, RPS3A, ANXA5, TRO, RHOB, LGALS3BP, CAMK2N1, NFIA, CKS2, MPST, CDH6, PLXNA1, PLXNB1, SMOC2, FSTL1, PDPN, TMEM176B, CEBPD, TMA7, CRISPLD1, IGF2BP1, ADAMTS15, PGRMC1, NOTCH2, PSMA7, ADAM12, CNTNAP4, RPS9, FZD4, KIRREL1, PLAC9, PFKFB3, PDIA4, CYB5D1, RHPN2, HNRNPAB, LRRN4, MFAP2, CDH3, CDK14, TSPAN12, HMGB1, YBX3, ST6GALNAC3, PRSS35, TRAF5, LAMA5, RND3, PTGIS, TAF1D, RGL1, RBMX, HNRNPA0, RCN1, RPL22, RBIS, NDN, ESRP1, TBX18, PHB2, CFI, GALNT10, ETS2, MARCKS, OGFRL1, RPL11, ARID5B, SAR1A, EPSTI1, FN1, RPS3, DDOST, HMGN1, RPL12, CAVIN1, RACK1, MARCHF1, DSG2, CDK2AP1, MBTPS1, TNS1, MTHFD1L, ELMO1, ADAMTS5, PDE1A, UBE2E2, PTBP1, SHANK1, HERPUD2, STAM, ZFTA, TNS3, BMP1, RPS13, ARF4, TUBB, ACIN1, SGIP1, BST1, AXL, SLC4A2, ZNF117, IFITM2, APLP2, MMP2, EFNB2, DYNC2H1, SLC34A2, ANLN, PLXNB2, TYRO3, CUTA, POMGNT2, HHIP, LRRN3, EIF3M, HIVEP1, DSC2, RPL35A, TMEM37, ZFHX2, RPL10, MARCKSL1, RPL9, PPIB, CD47, SKA2, CTTN, CCT4, NFIX, RRBP1, ZDHHC14, ANKRD50, HNRNPM, RSL1D1, EFNB1, RPL27, GIPC1, ROR1, DDX42, CXCL14, L3MBTL3, SNCAIP, RTRAF, AASS, ADAR, NISCH, PHLDB2, SYT4, MEST, COPB2, RAC2, CUX1, BNC1, NHSL1, LAMC1, INF2, HNRNPK, KANK4, RPL27A, CGNL1, HNRNPR, TMPO, CCN1, KCTD3, BCAM, WNT2B, GABRA2, PHF14, RPL13A, LIMS1, PTGDS, C14orf132, UBB, SERP1, RPL15, RPL19, PELO, CLTA, KAZN, SH3BP4, EIF3E, TRNP1, ELAVL2, PFDN1, RPS20, TJP1, FZD8, BTF3, CDK6, TMED2, PAPSS1, HSPA8, TCEAL5, NLN, ANAPC5, TNFSF14, RANBP1, SEPTIN7, OSBPL1A, GLMP, NEK7, DAPK1, DTD2, SRSF10, MORF4L2, RPL29, ASAP2, STMN3, CACNA1H, NIPSNAP1, SORBS3, EIF3D, IMPDH2, TMEM219, RPL8, LDOC1, EPHB2, PHLDB1, RPS25, CSPP1, KLF6, DDX52, RPLP0, ADSL, MYCN, ARHGAP28, IGFBP4, RPS27A, CRIM1, PLEKHH2, NSG1, SLIT3, C1orf198, GABRB2, ZYX, RPS15, FAM174B, CYBRD1, FGFRL1, BTF3L4, RPS10, ATP7B, CNRIP1, RPL7, PLOD2, HSP90B1, ADAMTS7, PDCD4, PSIP1, SYNCRIP, GYG2, ACKR3, SOX6, GLS, DCN, CANX, MAX, DMKN, MGP, CELF2, FAM234B, NRARP, RPL18, REXO2, ZBTB18, IL6ST, SMARCE1, STOX2, PCMTD2, SRP9, FAT3, COL1A1, CSRP2, COL11A1, RIN2, MYO1C, RPL41, RDH10, TERF1, TMEM176A, GLUL, MYH9, CCT3, XRN2, ACP1, CCDC80, KDM1B, SOX4, CD151, PLS3, PRDX6, PTGS1, CCT6A, SRSF3, TOMM7, PNMA1, SH3PXD2B, NECAB1, ILF3, BARD1, RBCK1, SYNPO, GDF6, TRPS1, SEC61G, LRRN1, HCFC1R1, SPCS3, ADGRA2, AEBP1, SSC4D, LRRC1, NCOR2, ACLY, COL27A1, TGFBR3, NUCLEOLIN, TPM4, DPF1, NPR3, PPIA, ILF2, ZNF185, MYDGF, AKT3, PTPRF, EDN1, RAN, TMSB15A, CPNE7, OLFML3, SLN, LATS2, SFRP2, SPRY1, TSPAN3, SPRY2, VKORC1L1, RPL26, ITSN1, COL8A2, PKHD1L1, FRAS1, EEF2, RPL22L1, VARS1, RUNX1T1, TMEM141, DNAJC10, RRAS2, SPIN4, ARCN1, OST4, CEMIP, BCHE, CYSTM1, STK26, ZMYM4, CHD3, LAMA3, GPM6A, PFKL, KCNA5, PAFAH1B3, OAT, RPS23, CCND2, NRP2, DNAJC22, NME1, NRXN3, SURF4, RPN2, DCAF8, SPATS2L, ADNP, VANGL2, SHTN1, PAPSS2, HNRNPA3, ISYNA1, RPL38, RPL13, KPNB1, DPPA4, DIPK2A, PDGFD, GNAI2, RSRP1, ULK2, BEX3, SOX11, ANXA3, CKAP4, FBLN2, POLR1E, TGFBR1, BRD3, MTMR6, SUB1, TMEM123, PLEKHA1, KDELR2, FZD2, SLC20A1, PLXNA2, RAD23B, ASPHD1, IFITM3, PPP4R3B, SNRPD2, COL5A2, GSTP1, RPL5, LRFN1, MAB21L2, CPNE2, DSC3, TTYH3, TMEM132A, TNNT1, EEF1B2, ZNF706, FAT1, RPL36AL, KLK5, RPL34, NONO, LHFPL6, PSMA5, RPL32, SULF2, DBN1, HNRNPF, AMOTL2, ODC1, CORO1B, ROBO1, PPA1, MYRF, LOX, KARS1, MEX3A, DNAJB6, ARL4D, C3orf70, FNBP1L, CHML, CREB3L1, SEMA3A, TRIR, UBA6, GJA1, PCLO, ACTR2, ZNF426, SRM, LEPR, ACOT7, FBLN5, PLA2G5, OSBPL9, LEPROT, RPS15A, SNX27, RPS12, SMARCC1, GALNT18, FXYD7, CTDSP2, LPAR1, SLBP, TCEAL9, COL21A1, NICOL1, SERPINE3, TMSB10, PIANP, SSBP3, STRBP, BSG, PIK3R2, LRP1, PARVA, LGALS8, PRAF2, ITGA11, TCTN1, TRIM28, STMN1, CNOT12, NPM1, C1QL1, SCG5, VASN, EHD2, ST3GAL1, COL6A3, ANP32B, PAPPA, CEP170, NOB1, ARPC5, HM13, SNRPE, NRBP2, SMC2, CLU, CCN2, ID4, LOXL1, RCSD1, HDLBP, EIF3F, PXDN, XRCC5, AGAP1, HNRNPH1, CHST1, NHERF1, SSR2, NELL1, CDH11, PRKDC, CFAP251, CALD1, RIPOR2, GAP43, DAB2, PRKCI, SETMAR, KHDRBS1, ASXL3, NSA2, GAS6, TMED5, SLC3A2, TCF12, SRP72, PLAT, RPS4X, COL6A2, ARHGAP23, ID1, HLA-A, CDV3, EDIL3, RPS29, ANK3, ZBED11, LEPROTL1, RPL35, FBL, RPS28, PEA15, CAVIN2, RPLP1, DNAJC1, APMAP, LRRC32, CAPN2, DNAJC6, RABL6, APRT, PLTP, CDK4, SMARCD1, PPP3CA, STT3B, SF1, ARHGAP10, ZNF146, SFPQ, SCNN1G, TCEAL7, NAXE, RPS27, DSEL, CLDN11, AQP1, EPS8, COL1A2, ARSJ, GCA, KCNN3, VIM, SLC7A4, GPX8, PLPP3, DTX3, RNF41, SNX30, ZKSCAN1, SBSPON, SEL1L, SPECC1, EML4, DNAAF3, FCGRT, DUSP1, AKAP12, KMT2C, LRP2, TMEM98, MDFIC, WT1, ATR, ITGA1, TBCB, PLA2G2A, RPL36, SH3GL3, COPS9, BMPR2, MXD4, IGFBP5, MAP1LC3A, MXRA8, EIF2S3, YIF1A, RPS11, FUCA2, SSR1, ANO5, SELENOF, CAPRIN1, CCNYL1, MFGE8, JPT1, PPL, SF3B6, RPLP2, COL6A1, ENY2, FILIP1L, NACA, PLA2G12A, PDE9A, RPS19, NFIB, HNMT, UCHL1, HBEGF, SPAG9, RPL28, LAMP1, CTXN1, JOSD1, OSTC, FAT4, ZMAT3, FAU, HUNK, GRIK1, RCC2, KDM5B, IGFBP2, B4GALNT4, ABCC1, PABPC1, SPARC, SLITRK2, CADM4, SUMO2, MAGED1, PDIA3, PTP4A1, TM4SF1, PSMG2, GUCY1A2, CLEC11A, BNC2, DNM1, PPDPF, SET, AGRN, RRP9, SNRPD1, SOX8, GOLGA8B, NUTF2, TNC, FAM13C, EIF4EBP1, CPXM1, MGAT4C, FREM2, SEC61A1, IFITM1, ARPC2, RBM3, SKI, DRC11, COL14A1, ANXA11, TIMM23B, RPL37A, FXYD5, DZIP1, RPL36A-HNRNPH2, CLIP3, TMBIM1, LYST, RAB31, ECRG4, CLNS1A, NECTIN2, ARNT2, TOMM6, GPRC5C, CTNNB1, NPHS1, PCDH18, FNDC3B, ARPC1B, FTL, PLP2, SYTL5, PTPRZ1, HNRNPA2B1, ACTN4, SH3D19, CDC42EP1, IGFBP3, LSM7, PARD6B, RYK, PSAP, SMPD3, UBXN1, TXNRD1, SSBP1, RHEB, CKB, IGF2BP3, TRANK1, ALKBH7, SCRN1, ABRACL, CNN2

Column: elife-76781-supp5.xlsx-cluster6-Unnamed_0
Genes (1010): GALNT10, RBMS3, CAP1, COL4A2, LEFTY2, RPL13, SYNPO, CSRP2, MAP2, IER5L, SEC23A, EEF1B2, C12orf57, ACTA2, ARF4, ENC1, TYRO3, THY1, CDR2, INHBA, DYNC1I2, TWIST1, TUBA1A, RPS3A, KLHDC8A, MAP4K5, LAMB1, ACTR1A, S1PR3, VCL, RPS4X, PXDC1, NOTCH1, RPS23, PELI1, RAB1A, GNB1, CALR, ZYX, LMCD1, ITPR1, NIBAN1, RPS6, TPM4, SH3PXD2B, FTH1, MAP1LC3A, RHOC, THBS2, KCTD12, TMEM214, STMN2, IFITM3, LTBP4, STK38L, CPXM1, RPS14, RPS9, LIMA1, GOLGA3, CALU, MTCH1, PMEPA1, GADD45GIP1, DLG1, SSC5D, SHC1, PDIA3, HDGFL3, COL14A1, INKA1, RNASE1, RHOA, PAK3, CDH11, RARS1, RPL28, RAC1, SULF1, COL15A1, PAPSS2, COL1A2, RPS21, PPP1R14A, OST4, RPS8, TSPO, MECOM, ARPC2, RAI14, PTN, RPL23A, TMBIM1, NUMBL, SNAP25, KLF2, LTBP1, H2AZ1, EMILIN1, PLAGL1, ABL1, RABAC1, LHFPL6, NRK, P2RY1, SULF2, SULT1E1, COL6A3, TIMP2, KLHDC8B, PDLIM7, AKAP12, COPB1, ARPC4, CDK4, TNS3, RPL35, TCF3, TMED9, FILIP1L, SEZ6L2, EGR1, PMM2, GOLT1B, ANO4, C5orf24, COL21A1, DYNC1LI2, THUMPD1, SEC16A, S100A11, PLXND1, SRM, PYCR1, RNF24, IER2, ACTN1, RIC8A, ARID5B, CDKN1C, TBX18, HDLBP, NKD1, ADAM19, MIMS2, TMED3, SLC30A7, ARHGEF2, COLGALT1, CNPY2, DGUOK, PDIA5, CXXC5, P4HB, DCHS1, FARP1, CDK2AP1, SH3BGRL, RHOBTB1, ACOT7, KCNK6, NIBAN2, MGP, NYNRIN, NFIX, EVA1B, KLF6, VKORC1, C1orf122, MARCKSL1, MAGED2, CKAP4, ANOS1, MORF4L2, PDGFRB, GNG12, CSRP1, EIF4G2, ADCY7, PLOD1, ID1, PHLDB1, FBLN2, RPL7, FAU, GATA5, STX3, FAM110B, GOSR2, MAN2B2, GOLM1, RPS12, PXDN, VCAN, RPL11, PLTP, CRABP2, MLLT11, EIF1, RCN2, SOX6, PID1, MARCHF4, LIX1L, IP6K2, CREB3L1, GUK1, CTHRC1, COL3A1, DPYSL2, FHL1, TMEM263, TPM2, P4HA1, CYFIP1, RPL38, ATN1, ANXA1, SOX4, ADAMTS1, SLITRK4, ZFC3H1, SH2D3C, HM13, LRP10, NT5DC2, KCNA5, SAT1, KRTCAP2, MOXD1, HSP90AB1, ZFP36L1, STK17B, COL11A1, PCDH18, PPDPF, RPL19, RPL32, RPS28, SEPTIN11, TLN1, OLFML2A, PEAR1, FNBP1L, TMEM43, TSC22D3, ACTB, VEGFA, LITAF, ENG, DPYSL3, CSRNP2, MYO1C, NICOL1, SLC39A6, PMEL, TPT1, SLC29A1, TP53I11, SLN, SCRN1, CNN3, DLGAP4, COL5A1, CLTA, RUFY3, SYT4, PAPSS1, SERP1, BMPR2, RRAS, LAMTOR1, FAT3, MYRF, PFKL, AGRN, RPL34, ITGB1, RCAN1, WDR1, CACNB3, GLT8D1, TPBG, TUBB2B, MXD4, ADGRA2, MMP2, RPS26, CSTB, CREB5, APC, RAB13, SSR2, SEC61G, SOX8, SGK1, HTRA1, S1PR2, RPL7A, CHSY1, ETV1, UCHL1, ARHGAP1, TUBB6, AQP3, G6PD, AHCY, DDAH2, FKBP14, SPATS2L, DPY19L3, FAM114A1, RBM3, NINJ1, ARCN1, ECE1, KITLG, LIPA, TMEM132A, GPM6B, MYO10, COL9A3, PTMA, CAVIN1, PPP1R18, VAT1, RPS15, GBP2, COL27A1, APLNR, GSTP1, RPS27A, PWP1, ZEB2, COL16A1, PLAT, KIRREL1, MAP4K4, SEC24D, ARPC1B, RPS3, ARL4D, DOCK4, RPL17, RIPK1, ATP1B3, LAMC3, EDN1, PACS1, LOXL1, CD63, H3-3B, CTSB, CHPF2, RPL15, SELENBP1, NGFR, SRSF11, SLC26A2, KLF3, MSN, CLIC1, LIMS1, SEMA5B, ILK, APMAP, TTYH3, CERCAM, SEC13, UGDH, RAP1B, DYNLL1, MYO9B, SOX9, CD248, MYH9, PRKD3, COLEC11, PTP4A1, PSMD5, MN1, RPLP2, CAPNS1, CHPF, TXN, TAGLN2, MXRA5, DDX5, ITGAV, CALM1, COPA, PLXDC1, HBEGF, ELN, RPL26, GLUL, KDELR1, S100A10, ACTL6A, B2M, PRKG1, RPS27L, SDC3, ST6GALNAC5, PI4KB, CTTNBP2NL, LAMC1, GPC3, SCN7A, RIPOR2, IRF2BP2, F2R, LRRC17, SERPINE1, SNCA, S100A6, DZIP1, ACTR2, CYBRD1, ABCA1, SPON1, CUX1, EFEMP1, LOX, CRACD, RAB31, SERPINH1, FHL3, GADD45B, PIEZO2, GLT8D2, HIP1, IER3, CCL2, SEPTIN7, PRELP, BCAT1, PGM3, LASP1, GBP4, SESN3, ZBTB8A, MARCKS, ZNF275, TRO, RBM22, BNIP3L, FMOD, SND1, ASPN, ARHGDIA, SDC2, SPARC, RPS25, PDE10A, NME4, NID1, TNS1, SMAD6, SHKBP1, SF3B1, LRP1, TRAM1, GXYLT1, TMEM258, LRRN3, CEP170, C1orf54, LOXL2, CNN1, LAMP1, SRP72, RHOB, RPS29, SFXN3, IFITM1, HSP90B1, FSCN1, MICAL1, MYLIP, BASP1, ACBD3, UBC, RPLP1, SH3BGRL3, TMEM87B, SPARCL1, RAMP2, PPIA, WWTR1, NFIB, RPL36, MLXIP, GPC6, LOC728392, ANKRD6, TCAF1, TGFB2, ID3, PCDH10, RAB30, EIF3H, PSMD1, ILF2, RPL27, CST3, ELK3, ZNF703, PLS3, CHST1, DSG2, SURF4, LGMN, RPL14, YWHAB, RPL10A, GRIA4, LRRC8A, RPS18, KLF10, SLC16A12, UBLCP1, MCU, MYO1D, PGRMC1, APOE, PABPC4L, IL11RA, CNKSR3, TM2D2, LIMS2, LMNA, ANKRD50, CRTAP, EXT1, SPON2, VIM, HEXA, DSC3, ARHGAP23, LTBP2, ANXA5, RPL29, TCEAL7, TPM3, LRRC58, TENT5A, CRMP1, APP, SEC61B, PHLDA1, GDF6, DEGS1, MARVELD1, CCNL2, NLN, RPL9, FBN1, PRPF40A, RPL35A, RPL12, SEPTIN9, CBLN2, RFTN1, MEGF6, RAB3GAP1, NPLOC4, RACK1, PDGFRA, RPL27A, LGALS1, ARL6IP1, SAR1A, SCG5, PHGDH, PTMS, CNOT12, YIF1A, FTL, DYNC1H1, PHC2, CNRIP1, CLTC, TAGLN, ACLY, EPHB4, DYNLT1, CD200, GRIN2D, RPS5, TMEM165, SPRED1, KDELR3, CCDC88A, HNRNPA0, FLNB, GRN, MYH10, TCF21, RPL30, OCIAD2, BTG3, CDC42EP5, DACT1, ACTN4, COL6A2, TMEM109, DNM1, STMN1, TBCB, SHMT2, GNG2, PPP2R5B, SEMA6A, ISLR, FXYD5, BTG2, MYL12B, GLTP, TEAD2, RGS2, CLIC4, PFKFB3, GATM, TGFBR1, TCEAL4, TGFB1I1, ETS1, FYN, RPL37, NPDC1, YKT6, HLA-B, NAGK, DBN1, TUBB3, HEY1, DSEL, RCBTB2, NCCRP1, MYL12A, CDKN1A, BEX1, PRAF2, HSPA8, CLU, OSTC, ACTR3, IGFBP3, SRPRB, COL8A1, PSAT1, PPHLN1, RPS20, SEPTIN6, CHST3, FOXC1, YBX3, CCN2, IGFBP2, RPL23, ZNF385A, RERE, EML3, NUAK1, FZD1, IGFBP7, SRA1, PCOLCE, PLD3, PDLIM3, WASF2, TMED2, CD74, GPX8, GATA4, NOTCH3, MEIS3, WBP1L, WSB1, PBX3, GPR161, SERPINE2, PPIB, DGKA, ELL2, NOVA1, SMC5, MYLK, TRIM38, SMARCA4, BMF, PTPRS, JUNB, TUBA1C, SERF2, TLE2, EFNA5, SHISA5, GLIPR2, RPL36A-HNRNPH2, TGFB1, IL33, C1orf198, PCGF3, PTPRG, SELENOM, CALD1, JPH4, PENK, CD81, SEMA3D, CADM1, RPS11, ZCCHC24, KCNMB1, CREB3L2, FRZB, NPM1, RPL31, RPL18, ANKRD1, SPRY1, CGNL1, ARMCX2, EFNB2, GDI2, LGR4, NFATC4, RARG, ERBB3, SF3B4, RPS27, SEC61A1, YWHAZ, COL5A2, FN1, HAPLN1, SORBS3, MICAL2, BGN, SNAI2, KCNE4, FKBP10, TRPS1, CAMLG, DCN, UNC5B, RAP2B, PTGDS, SPRY2, CDC42, VCP, RHOJ, FLNA, JPT1, SNCAIP, DENND2B, ACTG1, FSTL1, B4GALNT4, MFAP4, PFN1, NEK6, ITGA1, RSU1, CMTM6, ANTXR1, COLGALT2, HLA-A, CTSK, RPL18A, ZKSCAN1, ADAMTS5, TCF12, PIAS3, LRRC32, OSBPL8, RPL36A, GALNT2, SGCD, ARPC3, CTXN1, RGL1, LRRC4C, KPNB1, NFIA, IL17D, FERMT2, VASH2, MFAP2, UBA52, CXCL14, COL1A1, APPL2, PIP5K1C, CAVIN3, ROBO1, PELO, CCDC3, VASH1, LAMA4, RPS7, DIPK2A, DAD1, TIMP1, COTL1, MAP1LC3B, CD276, P3H1, TUBB, POFUT2, EPS8, PALM, ADAM12, IGFBP4, RHBDF1, GUCY1A1, RBP1, TM4SF1, RPS2, ATL3, GORASP2, NUDT11, STX5, CORO1C, RPL3, PRRC1, COL4A1, RPL10, MTHFD2, ZMAT3, OAT, CFDP1, SCARB2, TUBB2A, ITGA11, GUCY1A2, GJA1, TBC1D16, SACS, HAS2, TSKU, ID4, ARAP3, RPS6KC1, TNC, MATN2, FLRT2, ATP6AP2, TANC1, FAM171A1, C1QTNF6, RPL6, GAP43, RRBP1, AHNAK, MRC2, ITPRIPL2, HP1BP3, CFL1, FMNL3, EPHX1, GTPBP2, NCAM1, DCLK2, BMP1, TUBA1B, MAP3K1, SEC62, TMSB10, SFRP1, ANGPTL2, MAGED1, GEM, LRIG1, ARPC5, MTHFD1L, EMP3, GNB4, PARVA, PLK2, ITM2B, TRAF5, GNAI2, FBXL5, RPL37A, SESTD1, RCN1, OGN, P3H4, EIF4EBP1, CNN2, TMOD3, SC5D, ACTA1, FSTL3, RPS19, ROBO2, TCF4, CCN4, KANK2, BRI3, PABPC1, TFPI, GPR153, ITGA8, FNDC3B, ITM2C, GUCY1B1, HEYL, PTBP1, MXRA8, SPTLC1, GLI3, CDC42EP1, STAT6, FBLN5, PRRX1, CRIM1, FGFR1, DAP, IFITM2, PRSS35, ST6GAL2, DOK5, GNG5, CTNNA1, MCAM, SCARF2, PIKFYVE, AP3S1, POSTN, LIMD2, ITGA5, EHD2, CSPG4, COL9A2, CMTM3, FAM89B, CD151, APLP1, SQSTM1, TCEAL9, KDELR2, EFNB1, RPS15A, ENAH, IL32, RAB5C, MYOF, AXL, ADAM9, RGS5, CDKN2B, CCND1, SERPINB9, PTBP3, RPS17, SRPX, PLOD2, LPP, RUNX1T1, DLK1, RPL39, TNFAIP2, NOTCH2, CPNE2, CLIP3, RAB23, BCL2A1, DHRS9, CCN1, CAMK2N1, FZD2, CYP1B1, TTC3, TMSB4X, GSTA4, FKBP7, PRSS23, CSDC2, DNAJC10, TRIO, EDIL3, ARHGEF40, SSR1, FCGRT, HMGA2, COL6A1, IQGAP1, IDH1, NECAP2, KLF13, NRARP, IGF1, PAPPA, RPL41, ZNF503, ACTG2, SEC31A, ZNF281, WDFY1, SSR4, SNF8, HEY2, SHISA2, STC2, CORO1B, ADAMTS10

Column: elife-76781-supp5.xlsx-cluster7-Unnamed_0
Genes (1446): APBB2, PPARG, FOSB, RAB7A, SPINT2, PGS1, YWHAE, HSBP1L1, RIMS2, PTMS, ABRACL, TMEM97, NT5DC3, TRA2B, SLC22A23, CCDC80, TGOLN2, LRP10, IGSF3, ADAM9, ARFIP2, RPL12, ENPP1, ATN1, PIM3, THBS1, EPN3, ITGB1, NEDD9, HNRNPDL, BID, BORCS7, CANX, RPIA, SLC35F2, NLGN2, TUBA1C, MYORG, CTHRC1, MAPK13, PTPN23, PRICKLE2, GYG1, PARP14, ARAP2, CKAP4, MBNL2, FBXO30, SRC, NKX2-3, TGIF1, HMGN1, GGH, PCYOX1, CDH3, IP6K2, OLA1, ATP6AP1, ZNRF2, STX7, ALAD, ATP2B1, KHSRP, SLC25A24, PHTF2, CTTNBP2, MTMR11, IL32, FOXN3, UXS1, IFNGR2, MCM4, PPP2CB, PHLDB2, COL5A2, MDK, KLF5, RPS27L, NOG, FNDC3B, EXPH5, LIMA1, OST4, GLIPR1, NFIL3, PRLR, VHL, PDXDC1, SEPTIN10, GPS2, MOB1A, GRB10, UPP1, PDLIM2, SEC31A, RDX, SPP1, PSAP, TRIP10, CRYAB, TMEM230, UBL3, RPL35, ARCN1, NIBAN2, RPS7, OLFML3, SULF2, TFAP2C, STAT6, CENPB, GDF6, FERMT1, PTGIS, SLC25A1, ANKRD10, SLC4A4, GLCCI1, UFM1, SLC2A8, HP1BP3, MYL12A, MINDY2, IRX2, GATA3, ACP1, BANF1, SNRPB, CAST, RPL34, ACER3, CLIC3, MMP2, RAB1A, RELL1, MICALL1, TJP2, COL1A2, TMEM123, AHNAK, SDC4, WASF2, SRSF2, NXPH2, RAB32, TACSTD2, H2AZ1, EDNRB, RHOG, RPL27A, PRCP, C1QTNF6, TBCA, RPS12, CNIH1, TMSB10, ACTR2, PLSCR5, LAMC1, RNF13, OCLN, ARRDC1, PARVA, ITPR3, SLC5A6, PGLS, ANKRD34B, PCSK1N, PDE4D, UNC50, CHLSN, BTF3, FEN1, NSMCE3, GNAI2, RPS17, YPEL5, MAFB, TUBB, UBA52, TNFRSF12A, SLC2A3, BAIAP2, NELFCD, YTHDF1, SHANK2, ANKRD28, RPS27A, ADAM10, PRKCH, ESYT1, ATF7IP, PDGFC, TUBB3, MAML2, UBA2, CDC50B, PDCD6IP, SLC6A15, ZNF117, LDB2, LMAN1, KDF1, CD24, SNTB1, HSPH1, SMS, TAF10, PRKX, HNRNPF, OLFML2A, KLHL36, PKD2, CREB3L1, BASP1, ELOVL1, ZDHHC20, NRM, SPOPL, MRPL33, MCM5, FRMD6, VWA1, TMED9, DSC2, SFN, ARSJ, ACTG1, RBM3, JUND, MGAT1, HTATSF1, NECTIN4, DNAJC6, MBD2, BCL11A, COL4A2, OBSL1, ITGAV, PTGFRN, CYP1B1, AIM2, ITGB6, FTH1, TAGLN2, RPLP2, GAS1, PHGDH, SF3B4, RACK1, ARF6, RPS5, PDIA5, TNPO1, TMBIM1, KDELR1, AIF1L, CISD2, SMIM15, PXN, MARCKSL1, SACK1B, NOX4, FDFT1, DHFR, GALNT6, ANXA1, SDCBP, NUS1, AHR, CDK4, DVL3, JUN, SKI, FOXO1, CXXC5, LYPD6, CCBE1, LPCAT1, DRC11, B4GALT1, MB21D2, CD164, H3-3B, SLC1A1, FBXL3, EVA1B, CMIP, SLC35D2, LCORL, HLA-E, SURF4, CPNE2, KYAT3, SAR1A, PPP1R13L, RAB10, ASAP2, EPS8L2, CPZ, SEC11A, PTK2, KRT8, TPT1, LPL, BAMBI, CYB5R2, HDAC7, SPIN4, CDH1, TMTC2, ACTN4, CNOT9, RHOA, SELENOF, ERP27, SEPTIN8, PLOD1, VAT1, OPTN, HPN, SLC7A7, ALCAM, ANP32B, PTEN, SEMA5A, LGALS3, MAP3K2, ZYX, SLC71A2, CLDND1, SNX2, PNPLA6, IGF2, TDRP, NUP205, TSEN34, HMGB1, CHRAC1, SHB, MELK, EPSTI1, STOM, KRAS, PAGR1, RSU1, RPL31, FILIP1L, ARHGAP28, LMCD1, NHSL3, LHX1, SLC9D1, RPS23, CDC25B, TMBIM4, EGFL7, ARF3, NUAK1, COPA, ATL3, ITIH5, NECTIN2, SNX4, RANBP1, ZBTB1, STX3, MOB3B, ANXA3, KCNK1, LSM14A, UBAP2L, RPL37, TM9SF1, SNAP23, DCN, CLDN15, HNMT, CEBPD, TEAD1, HAND1, TM9SF3, SGSM2, SEPTIN9, PGRMC1, LAMP2, MAP7, LURAP1L, RASAL2, PRTG, FZD6, WIPF1, HLA-B, PARP8, ABCD3, AXL, CAPN6, PDE7A, SPPL3, IGFBP3, RPL14, VGLL1, DSP, KLF6, SOWAHC, NOP53, MAZ, KRTCAP2, SLC12A2, CDH10, CST3, RPS15, CLMN, SCAMP2, RPL18A, MAPK6, MGME1, SINHCAF, EDN3, HDAC2, PAQR8, MRPL19, TFPI2, GALNT7, RAB11A, SERINC2, FBLIM1, TUBA1B, PSMA7, MTR, SLC71A1, DEK, HID1, THRB, ADSS2, NECTIN3, TMCC3, LUM, PCDH17, ZNF83, EEF1D, PPDPF, NT5DC2, SERF2, FAM114A1, COL3A1, MCHR1, QPCT, S100A10, CCNI, MXRA8, KDELR2, IGDCC3, IRS2, ZNF22, RPN1, TMED2, RPL10A, HSPA8, RPS21, HSPA1B, TCF7L1, TFPI, MYO1D, ERRFI1, FBXO2, SNRPG, SLN, SLC2A4RG, FEZ2, STARD10, PHACTR2, ADAMTS9, CAB39L, FLNA, DSG2, SRSF3, BHLHE40, TMEM154, ELF3, EWSR1, KCNQ5, PRPS2, GSN, RALGPS2, PJA1, LRP11, PATJ, SP3, NPNT, CORO1B, EPB41L3, SH2D4A, CAPNS1, APOE, PRSS23, GNPDA1, CD9, SEC24D, PPIA, CDK2AP2, PAPSS1, CCT5, EHBP1, SRPK1, MYO1C, SPSB1, ARID5B, DIAPH3, HEBP1, H4C3, VAMP8, MYH9, ARHGEF35, RFLNB, TFAP2A, MYO6, TGM2, VAV2, PACSIN2, PEDS1, IER2, SLC9A1, ANO6, GSTP1, CUL5, MYO5B, CCN1, SH3BGRL3, RASSF7, SIAH2, RPL38, HADH, PDGFB, KRT7, CLIC1, NSG1, ANXA2, TMEM51, SFT2D1, STK10, VMP1, ACTN1, RGS16, MYL12B, NDNF, SLC25A17, RAP2B, TMEM54, ATP6V1G1, KCNE4, PRDM5, RPL5, TMEM179B, INHBA, UXT, DHX9, PCSK5, COL4A1, COL12A1, FNBP1L, EGLN1, HNRNPH3, GANAB, IPO7, HOXB2, FBL, LIN7C, SHTN1, BRIX1, DCAF6, RGL3, OSTC, PGRMC2, UBE2D3, CYFIP1, CXCL12, FRMD4A, TLE1, MFAP2, DYNLL1, GOLPH3, IGFBP7, SLC37A3, CSRNP1, TMEM184B, ZNF430, KANK4, STK26, IL4R, DAPK1, LY6E, ADAR, RAB20, ETS1, CD59, SLC1A6, MRPL14, SOCS1, REXO2, PCBP1, PXDC1, PTPN14, LAMB1, RASGRF2, ATP13A2, ALDH1A1, ARL8B, ERI1, CTSL, BTBD3, RELN, CRABP2, RNASET2, PGM2, TUFT1, MORF4L2, OSBPL5, SPARC, B3GNT5, KLF8, ULK1, GPRC5A, PTBP1, TMEM158, LEPROT, CAVIN3, SH3YL1, U2AF2, FST, SLCO2A1, ITM2C, SHROOM2, DBI, RDH10, ANKRD63, EEF1A1, UBA1, RNASEH2A, CEMIP, CYP26B1, TMT1A, ADAMTS2, GPC3, TAPBP, GFPT1, SUCO, DBNDD1, ADGRG1, IL1R1, CSRP1, TLE4, KRT18, CLDN6, PIK3R1, TCEAL4, COPE, HINT1, RESF1, SPECC1, ANKS1A, INAFM1, MESD, ERGIC3, GRN, LYPD6B, TPM3, MAN2A1, ALOX15, TNS3, GABRP, HACD3, NET1, VGLL3, SLC1A5, CLDN7, MCOLN3, NBEAL2, GLB1, VWA5A, PKP3, PMEL, HAPLN1, ARHGAP21, SULF1, TM9SF2, RSPO3, TUBB2B, ID1, ARHGDIA, PTGES, FAM110B, CALD1, RTCB, EI24, PAWR, GOLT1B, NTRK2, RHOBTB3, AGRN, SMIM14, HPCAL1, CAP1, PUDP, SLC2A1, SLITRK6, PABPC1, BTG3, SEC61B, CD63, CAPN2, CRISPLD2, RAB11FIP4, LSR, LAD1, SCRN1, PTBP3, PIGC, DPY19L1, SLC4A8, KLF3, PTN, CTTN, MCUR1, TMPO, PCDH9, CARHSP1, CAPG, RANBP17, BEX3, HNRNPM, S100A4, DNAJC1, CXADR, ANP32E, ST3GAL5, CERCAM, MPV17, HSD17B14, FSTL1, DHCR24, SERINC5, LASP1, TFE3, MOB3A, RAN, KRT19, GRHL2, NPC2, ALPK2, ERP29, MMP24OS, CD46, VCP, CNOT12, ATF1, RPL41, STAP2, EMP2, FIGNL2, SH3BGRL2, GPR161, TET3, N4BP1, SORT1, RPS6KA2, CTSB, SLC44A2, FZD2, EIF4A3, RPL15, TRIR, STON2, ADAMTS6, ENPEP, MACIR, PTK7, DNAJC9, TPM1, RAB1B, PRRC1, STS, MED14, CDS1, TACC1, WNT6, ASAP1, TCF4, SCG2, PLSCR1, APLP2, TNC, PTP4A1, ZNF737, NFYA, CNDP2, QPRT, GALNT2, CSTB, TNFRSF21, STMN1, CD151, APMAP, GAS7, LRATD2, MPDZ, SPTLC1, KCNMA1, PSMB2, GALNT1, EFNB2, AP2A2, PHLDA3, CXCL16, SRSF1, F11R, ACTR3, HGSNAT, IGSF8, PTS, CHMP5, NABP1, SLC2A13, CASP10, CGN, PXDN, GCNT1, GSDME, SPIN1, RAB11B, PRSS16, RIC1, UBE2J1, PPA1, ANK3, LRRN4, L1TD1, C5, FXYD5, ZMAT2, CALM1, CKS1B, ENDOD1, SNRPF, RAC1, RPL23A, CLSTN3, MBP, PTPRF, RPL10, ESRP2, ZFP36, TM4SF1, F3, G6PD, S100A11, ITPR2, EIF4G2, CDV3, PPP2R2B, SQSTM1, TRIP6, ITM2B, CLINT1, RBM39, EFEMP1, MYADM, EPCAM, BNC1, HNRNPD, PLD2, EIF3F, ZNF706, SNX24, ATP6V1F, EIF4E2, NUCKS1, PLD5, GORASP2, SEC61G, RDH11, GABARAP, CREB3L2, RHOU, PERP, MSMO1, UGCG, NRAS, CDR2, TGFBR2, ZNF626, FTL, SNX3, CD47, CCND2, LSM4, FN1, BEND7, SLC23A2, HPGD, SYTL1, HCFC1R1, CHN2, JUP, IGFBPL1, NENF, CEBPB, CRIM1, C5orf46, ELF1, NEDD4, CPNE1, HS3ST1, USP25, CDON, SLC39A10, SLC39A1, FREM2, SFRP2, GUCY1A1, TUBB6, TEX2, HIF1A, SLC38A1, HNRNPK, ZNF827, TBC1D1, PLK2, ATP6V1A, CDCA4, MCL1, HNRNPR, RCC2, GNAS, LRRN1, PAICS, NCKAP1, CLTA, PARD6B, RUNX1T1, SLC30A7, PIEZO1, ADRA1B, ALG12, KLK6, PLD3, ODAPH, KLHL42, ARPC2, DSE, EGFR, TRIM28, RND3, TNFSF15, SKAP2, NQO1, SLC3A2, PCNA, RAB31, EMP3, TMSB4X, DIAPH2, PLEC, NFAT5, N4BP2, ADH5, ATP6AP2, ENSA, TES, BCKDHB, ST13, GNAI1, CUL7, ARF4, WDR1, GDNF, PDE3A, ITPRID2, TK1, RPS3A, EIF2S3, PON2, TRAF4, PTGES3, EHD2, ZBTB38, AMOTL1, HOOK3, PRRT4, NAV2, HNRNPC, CITED2, CEMIP2, NUP153, NPY, MANBA, TRAM1, SKP2, SCD5, LAMTOR3, SPART, MAL2, ARHGEF18, CPNE8, WFDC2, PPL, C8orf58, WIPF2, RPL28, TCF7L2, IER3, MFAP5, SESN3, SNRPD1, FCGRT, RPS13, C1GALT1, TENT5B, MARVELD3, SERTAD4, EFNA1, SECISBP2L, ZNF395, IQGAP1, MEST, EGR1, CNTNAP2, LAPTM4A, RALA, SHISA5, FZD8, TPM4, DUT, TIMP2, CAPZB, GNL1, ACVR2A, MBOAT7, ADAMTS18, WWC1, SPINT1, KCTD1, VKORC1L1, DOP1B, ENTPD4, GDI2, SRP9, FARP1, MCM7, PIP4P2, RRAGC, ATIC, CLDN4, LARP1, RNF213, ATP6V1B2, PCBP2, TNFAIP3, GIPC1, FSTL3, DOCK3, IGFBP4, SETD3, ELMOD1, PDLIM1, SGMS2, CRTAP, RHOB, KCNJ2, KIT, ELF4, RPS16, SRPRA, PDIA4, ZC3H11A, GOLGA2, MARCKS, FKBP1A, RPS20, YWHAZ, S100A16, RBM47, RGCC, CMPK1, RAB9A, SNRPE, ARL6IP1, STIM1, TGFBI, DDR1, DHX15, SERP1, CALM2, MTUS2, AP1M2, SLC7A1, MET, MYOF, SDC1, DDX23, PPP1R18, RCN1, S100A6, RASEF, MPZL1, NFKB2, SLC17A5, RUNX1, TXN, GPRC5B, HMGA1, ZNF521, SUMO2, ARID3A, FASN, KIAA0040, RPL13A, GYPC, SH3D19, ENC1, PLAU, SPINDOC, TRIOBP, RPL22, SH3KBP1, LOXL2, RPS3, ARL6IP6, GASK1B, HS6ST1, SLC38A2, LGI1, FAM107B, MXRA5, COXFA4L3, ACTB, CACNG4, EIF4B, SYPL1, EEF1B2, NDST3, ARF1, TALDO1, ANXA4, ROR1, LIMK2, PRRG4, TLN2, NOTCH1, RPL4, ZNF107, MED13L, SCUBE3, RHBDF1, GOLM1, SSR1, SLC35B2, ZNF217, CDC50A, ARPC1B, PCGF3, ZC3H12C, ESRP1, MTCL1, MID1, CDK2AP1, CASP2, GNAQ, CDC42SE2, STT3B, CLIP1, TPP1, BOK, SLC10A3, RPS29, TANC2, TRIM56, SLC36A4, CARM1, BRI3, MME, EIF2AK1, WWTR1, TMED3, PBX1, CYRIB, INSIG1, LBR, JAK1, SC5D, IGFBP2, ANXA5, TMEM106C, JDP2, COL1A1, SLC35B3, ARPC3, FUT8, PLEKHG4B, CRABP1, SNAI2, XAGE2, TBL1X, ATP10D, CALU, AMOTL2, TAC3, LRRFIP1, CHMP1B, AKTIP, FAM91A1, PNP, TMEM214, YWHAB, BDKRB2, YES1, PDZRN3, FOS, USP12, CD74, ROBO1, SEMA4C, TENM3, TRIM26, DAZAP2, TMEM147, OS9, TSPAN14, CMTM6, SERPINB2, PTGS2, IVNS1ABP, LBH, BAIAP2L1, POGLUT3, PLAC8, ARSD, CD40, ZBTB7A, KRT17, DNMT1, PPP1CA, KDSR, PTMA, PRSS12, DDX21, ESYT2, B4GALT4, SLBP, NDRG1, GAPDH, CENPK, RPS19, TCOF1, SMAGP, METRNL, RPL11, PRSS8, AMOT, B4GALT5, AP1S3, SMYD2, ACSL3, RPS15A, MATN3, FBLN1, CDC42, BNC2, IRS1, SKIL, LPCAT2, GCLM, HES1, RAB25, HMGCR, ARHGDIB, NR2F2, ARHGAP29, GYG2, PLXDC2, GCSH, PCLAF, RPL30, DOCK1, CENPF, TRIL, UBE2V2, ANLN, TCEAL9, MMP9, IKZF2, PRAG1, SGPP1, HYCC1, PFN1, NKAIN4, ATP6V0C, LRRN2, TSPAN13, SEPTIN11, UBASH3B, HMGA2, TMEM64, ANXA11, CDK6, TCIM, DHRS3, SEMA3C, MED28, SV2A, IRF6, CLN8, LAYN, BPNT2, FBXO17, HNRNPA2B1, SPNS2, RFK, RPL23, KDR, SLC27A6, RPS9, OAT, KDM5C, AFAP1L2, RCN2, ERBB3, WWC3, COPB1, SH3RF1, RPLP1, RBMS1, TFAP2B, AADAT, PPFIBP1, SLC7A5, EFNA5, ARL4C, CD2AP, DUSP14, TBX15, CHST14, RAD23B, ITGB4, CORO1C, STRN4, HNRNPA1, CDC42EP3, TOR1AIP2, MCMBP, DUSP4, NR3C1, AP2S1, ARHGAP40, HSP90B1, COMT, PFN2, CDC7, RPS25, NCALD, FAM89A, CHST15, HIC2, CTDSPL, ENOPH1, ADAMTS1, SGPL1, SMC1A, ABCG2, HLA-C, S100A13, HDLBP, CKMT2, FLNB, NFKBIA, SAMD5, ENG, MAN1A1, IFI16, PSMD11, PKNOX1, COTL1, RER1, TKT, PDCD2, RPS27, CCNG2, CACNB3, TEAD3, SYT7, CCDC186, CELSR1, HNRNPAB, TBCB, CAV1, CYP2S1, SLC25A32, LATS2, IFITM3, AP1G2, ISCU, VTCN1, P2RY6, GNB1, MAP3K1, CAV2, COL5A1, SPATS2L, SET, TMBIM6, RAP1B, ZFHX3, ADGRL2, SYNCRIP, CADM1, CFL1, BCAT1, ANKH, PRR15, NDST1, TRMT112, CNN3, RPS6, OSBPL9, SLC5A3, SEMA3F, NEDD4L, RAI14, MYH10, TMOD3, CEP170B, NPEPPS, ALG3, PTPN11, CNN2, AP3S1, TECR, LMNA, CDKN2B, P4HB, TGFBR1, NEU1, EPAS1, KIAA1217, DNAJB1, RPS11
